Paper: PMC4807999
Gene lists read by software from the paper's tables and supplementary files (Rummagene). Names were converted to human gene symbols, whatever the organism studied; row order is not kept.

Column: oncotarget-07-0293-s002.xlsx-miR-671-5p_OE_in_231_cells_-_ge-Unnamed_7
Caption: MDA-MB-231 cell line, a total of 81 genes were differentially expressed (Supplementary Figure 2, **Supplementary Table 1**)
Genes (59): ADK, MNS1, H4C3, DHX8, SSBP1, RAB5A, SLC7A11, HEG1, PRR11, ATOX1, H1-0, CLIC6, PPIC, RAB38, GINS2, OSMR, CCNB1, NDUFA3, HIPK3, UGDH, S100A2, CST1, TMBIM6, SRGAP1, SLC7A1, SLC30A6, ARHGAP1, CXCL8, MTRR, SAA2, GOLIM4, C9orf78, LIN9, GBP3, LIN7C, SLC7A5, HNRNPUL1, GXYLT2, EPB41L4B, GFPT1, TIMP2, SERPINE2, YOD1, PARD6B, H2AC21, AGK, BIRC3, MCM10, DCP2, POLE3, CALB2, ACADM, M6PR, SMARCC2, NDUFB5, CLIP4, CDCA7L, CDK2, FOXM1
